Gene lists read by software from the paper's tables and supplementary files (Rummagene). Names were converted to human gene symbols, whatever the organism studied; row order is not kept.

Genes (1701): AARS1, ABCC4, ABCF2, ABHD12, ABHD13, ABHD2, ABHD5, ABHD6, ABR, ABRAXAS1, ACBD3, ACKR3, ACP1, ACSF3, ACSL5, ACTR5, ACYP2, ADAM10, ADAM22, ADAM9, ADAMDEC1, ADGRE1, ADGRE2, ADH5, ADI1, ADM, ADRB1, ADRB2, ADSL, AFF2, AGA, AGAP3, AGFG1, AGPAT1, AGPS, AGT, AGTRAP, AHCY, AHI1, AIMP1, AIMP2, AJUBA, AKAP11, AKIRIN2, AKR7A2, ALG13, ALG3, ALG5, ALKBH1, ALKBH7, ALS2, AMACR, AMIGO3, AMMECR1, ANAPC16, ANKH, ANKMY1, ANKRD10, ANKRD12, ANKRD28, ANKRD34C, ANKRD37, ANP32E, ANTXR2, ANXA1, AP3D1, AP4S1, APH1A, API5, ARAP2, ARF4, ARFGAP3, ARFGEF3, ARGLU1, ARHGAP24, ARHGDIA, ARHGEF10, ARHGEF7, ARIH2, ARL1, ARL3, ARL4A, ARL4C, ARL8B, ARLN, ARMCX5-GPRASP2, ARNT, ARRB1, ARSG, ASAH1, ASCC1, ASNS, ASS1, ASXL2, ATF1, ATF2, ATF3, ATF5, ATF6, ATG12, ATG7, ATM, ATMIN, ATP11A, ATP11B, ATP13A3, ATP23, ATP2A2, ATP2B1, ATP2C1, ATP5MC3, ATP5PB, ATP6V0A2, ATP6V0D1, ATP6V1C1, ATXN10, AVEN, AZI2, AZIN1, B3GALNT2, B3GALT6, B4GALT1, B9D1, BACH1, BAG2, BANP, BATF3, BAZ2B, BBIP1, BCAP29, BCAT1, BCKDHB, BCL11A, BCL2A1, BCL2L1, BCL6, BEND6, BEX1, BHLHE40, BHLHE41, BID, BIN2, BLNK, BLOC1S2, BLOC1S6, BMP2K, BNC2, BNIP2, BNIP3, BOD1L1, BOP1, BORCS7, BORCS8, BRAF, BRCA2, BRD3OS, BRD4, BRMS1L, BRPF3, BST1, BTBD7, BTG1, BTG2, BZW1, C11orf21, C11orf58, C12orf57, C14orf119, C14orf93, C16orf54, C19orf25, C1GALT1C1, C1QBP, C1RL, C1orf122, C1orf174, C1orf21, C1orf53, C21orf91, C3, C3AR1, C5, C5AR1, C5orf22, C5orf24, C6orf89, C8orf33, C8orf82, CAB39, CABLES1, CALN1, CALR, CALU, CAMKK2, CAMKMT, CAMSAP2, CANX, CAPG, CAPN7, CAPRIN1, CAPZA2, CARS1, CASP1, CASP4, CASP8, CBFA2T2, CBX5, CCDC102B, CCDC126, CCDC22, CCDC30, CCDC69, CCDC91, CCL2, CCL23, CCL4, CCNB1IP1, CCND2, CCNE2, CCNG2, CCNI, CCNY, CCNYL1, CCR1, CD2AP, CD300A, CD302, CD320, CD38, CD48, CD55, CD58, CD83, CDC37L1, CDC40, CDC42EP3, CDC42SE2, CDC50A, CDC6, CDC73, CDIN1, CDK2AP2, CDKN1B, CDV3, CEP104, CEP152, CEP19, CEP57, CEP76, CEP78, CERS2, CERS6, CFAP68, CFAP70, CFDP1, CFLAR, CHCHD4, CHD1L, CHD2, CHFR, CHI3L1, CHM, CHML, CHMP2B, CHMP4A, CHRAC1, CHST13, CHST2, CHURC1, CISD2, CITED2, CLCN5, CLDND1, CLEC12A, CLGN, CLIC2, CLIC4, CLIP1, CLK4, CLN3, CLN5, CLN6, CLPTM1L, CLTA, CLYBL, CMPK1, CMTM3, CNIH1, CNOT4, CNOT7, CNPY2, CNPY3, CNST, CNTLN, CNTNAP4, COCH, COG3, COL4A1, COL4A2, COMMD2, COMT, COPA, COPB2, COQ2, COX20, COX7B, COX8C, CPD, CR1, CREB1, CREBL2, CREBRF, CRELD2, CREM, CRIM1, CRLS1, CSF2RA, CSNK1A1, CSNK1D, CSNK2A2, CSRNP2, CSTA, CSTB, CSTF2, CSTF2T, CTBP2, CTC1, CTDSPL2, CTH, CTNNA1, CTPS1, CTSB, CTSC, CTTN, CXCL10, CXCL2, CXCL8, CYB5B, CYBRD1, CYCS, CYP20A1, CYP46A1, CYP4V2, CYRIB, DAP, DAPP1, DARS2, DAZAP2, DBT, DCAF13, DCAF17, DCBLD2, DCTD, DCTN5, DCUN1D4, DDIT3, DDX18, DDX31, DDX42, DDX49, DDX5, DDX52, DDX59, DENND1A, DENND2D, DENR, DERL1, DERL2, DERL3, DET1, DGUOK, DHFR, DHRS3, DHRS7, DHX9, DIAPH2, DIDO1, DIMT1, DIS3, DIS3L, DIS3L2, DLX2, DMAC1, DMAC2L, DMXL2, DNAH14, DNAI4, DNAJA1, DNAJB1, DNAJB11, DNAJB4, DNAJB5, DNAJB9, DNAJC1, DNAJC10, DNAJC14, DNAJC18, DNAJC3, DNAJC5B, DNAJC7, DNAJC8, DNAJC9, DNASE2, DNM2, DOCK11, DOCK8, DOK3, DPAGT1, DPH3, DPH5, DPH6, DPY19L1, DPY19L4, DRAM2, DTWD1, DUS3L, DUSP1, DUSP10, DUSP12, DUSP4, DUSP6, DYM, DYNC1LI1, DYNC2H1, DYNLT2, E2F5, EBF3, EBLN2, ECPAS, EDEM1, EFCAB12, EFNA5, EFNB2, EGR2, EGR3, EIF1, EIF2A, EIF2AK1, EIF2S2, EIF3A, EIF3F, EIF3H, EIF4E3, EIF5, ELF1, ELFN1, ELL2, ELMO2, ELOC, ELP2, ELP5, EMB, EMC1, EMC3, EMG1, EMID1, EMILIN2, ENO1, ENOSF1, ENOX2, ENY2, EPB41, EPB41L3, EPC2, EPDR1, EPHX1, EPRS1, EPS15L1, EPS8, ERAP1, ERG28, ERGIC3, ERI1, ERN1, ERO1B, ERP44, ERRFI1, ETFRF1, ETS1, EVI2A, EVL, EXOC5, EXOC7, F11R, FAF1, FAM114A2, FAM13B, FAM20C, FAM216A, FAM217B, FAM219B, FAM241A, FAM3C, FANCA, FARSA, FAS, FASTKD2, FBXL14, FBXO28, FBXO8, FBXO9, FCAR, FCER2, FCF1, FECH, FEM1A, FGF13, FGFR1OP2, FGR, FHL1, FICD, FKBP2, FKBP5, FKRP, FLI1, FLOT1, FLOT2, FLT1, FNDC3B, FOS, FOSB, FOXD1, FOXRED2, FPR2, FRAT1, FRMD3, FSD1L, FTH1, FXN, FYB1, FYN, FYRD1, FYTTD1, G3BP1, GAB2, GABPA, GABPB1, GABPB2, GAD1, GALNT6, GALNT7, GART, GAS7, GBGT1, GCA, GCC1, GCFC2, GCH1, GCLC, GCOM1, GDA, GDAP1, GDAP1L1, GDE1, GFM1, GFM2, GIGYF2, GIMAP2, GIMAP8, GLT8D1, GMFB, GNA13, GNL3L, GNS, GON7, GORASP2, GOSR1, GOSR2, GPAA1, GPATCH11, GPATCH4, GPHN, GPNMB, GPR132, GPR160, GPR18, GPR180, GPR22, GPR35, GPR84, GPR85, GPS2, GRAMD1C, GRB10, GRINA, GRIP1, GRSF1, GSPT1, GSTCD, GTF2H1, GTF2I, GTF2IRD2, GTPBP10, GTPBP2, GUCY1A2, GXYLT1, GYG1, H2AZ2, HACD1, HACL2, HADHA, HBP1, HBS1L, HCAR3, HDDC2, HDLBP, HECTD1, HELQ, HERPUD1, HIKESHI, HINT3, HIPK1, HK3, HLF, HM13, HMGCR, HNRNPA0, HNRNPA3, HNRNPR, HNRNPU, HOMER3, HPD, HPS1, HPSE, HRH1, HS3ST2, HSBP1L1, HSF1, HSP90AB1, HSP90B1, HSPA13, HSPA14, HSPA5, HSPA9, HSPBAP1, HTR2B, HYOU1, IARS1, IBTK, ICAM1, ICAM2, IDS, IER3, IER3IP1, IER5, IFI30, IFNAR1, IFNGR1, IGF1R, IGF2R, IGSF10, IKBKB, IKZF1, IL10RA, IL13RA1, IL17D, IL17RA, IL18, IL27RA, IL32, IL6R, IL6ST, IMMP1L, INHBE, INO80C, INO80D, INPP5A, INTS11, INTS6, INTS7, INVS, IPO9, IRAK1, IRAK3, IRF2BP2, IRF7, IRS2, ISCA1, ITFG1, ITGA4, ITGAV, ITGB1, ITGB2, ITPRID2, ITPRIPL2, IVNS1ABP, JAG1, JAK1, JAK3, JMJD4, JUN, JUND, KANSL1L, KAT6B, KATNBL1, KAZN, KBTBD4, KBTBD6, KCMF1, KCNAB1, KCNAB2, KCNE3, KCNG1, KCNQ5, KCTD15, KCTD20, KDELR2, KDM7A, KDSR, KIF1B, KIN, KIZ, KLF13, KLF2, KLF4, KLF5, KLF6, KLHDC4, KLHL12, KLHL35, KLHL5, KPNA1, KRABD5, KRCC1, KSR1, L3MBTL1, LACC1, LACTB, LACTB2, LAIR2, LAMP1, LAMP2, LAMTOR3, LAPTM5, LARP4B, LARP7, LATS1, LAX1, LCMT2, LDLRAD4, LETM2, LGALS8, LILRA2, LIMK2, LIN7C, LINS1, LIPT1, LMAN1, LMBR1, LMBRD1, LMBRD2, LMO2, LNPEP, LNPK, LPGAT1, LPIN2, LPP, LPXN, LRCH3, LRPPRC, LRRC1, LRRC37A3, LRRC69, LSM10, LSM3, LSM5, LSP1, LST1, LTAP1, LTB4R, LUC7L, LY75, LY86, LY9, LY96, LYPLA1, LYPLAL1, LYRM7, LYSET, LYSMD3, LZTFL1, M6PR, MACO1, MACROH2A1, MAD2L1, MAFB, MAGT1, MAML2, MAN1A2, MAN2A1, MANEA, MANF, MAP3K20, MAP3K8, MAP4K4, MARCHF7, MARS2, MAU2, MB21D2, MBD1, MBNL1, MBP, MCEMP1, MCFD2, MCM3AP, MCM4, MCPH1, MCTP1, MCUR1, MDFIC, MED20, MED28, MED31, MEF2A, MESD, METAP1D, METRNL, METTL25, METTL4, METTL6, METTL8, MEX3C, MEX3D, MFAP3, MFAP4, MFF, MFN2, MFNG, MFSD6, MGST1, MIA2, MIA3, MICAL2, MICOS10, MIS12, MITD1, MKRN2, MLLT10, MLX, MMGT1, MMP25, MOB1A, MORF4L2, MOSPD1, MPDU1, MPP7, MR1, MRPL39, MRPL48, MRPS14, MRPS25, MRPS30, MS4A3, MS4A7, MSRA, MSRB2, MSTO1, MTDH, MTERF4, MTFR1, MTG1, MTHFD2L, MTMR1, MTRR, MUC19, MXD1, MYCL, MYDGF, MYL12A, MYNN, MYO5A, N4BP2, N4BP2L2, NAA38, NAA50, NAB1, NABP1, NADK2, NAF1, NANOG, NAP1L1, NAPB, NAPEPLD, NAPG, NAV3, NCBP3, NCEH1, NCF1, NCF4, NCK1, NCOA2, NCOA5, NDFIP2, NDRG3, NDUFA10, NDUFA5, NDUFAF3, NDUFAF4, NEDD9, NEGR1, NEK6, NEK7, NEMP2, NETO2, NEU1, NFATC1, NFATC3, NFE2L1, NFE2L2, NFIB, NFIL3, NFKB1, NFKBIZ, NFRKB, NFS1, NFU1, NFX1, NFYC, NIBAN1, NIN, NINJ1, NIPAL2, NKAPD1, NMD3, NMI, NMT1, NNT, NOL4L, NOL7, NOP14, NPL, NPTXR, NR1D2, NR3C1, NRAS, NRBF2, NSF, NSL1, NSMAF, NUCKS1, NUDCD1, NUP133, NUP35, NUP43, NUP58, NUP98, NUS1, NXF3, NXT2, OCLN, ODC1, OGDH, OLA1, OLIG1, OPTN, ORAI2, ORMDL2, OSBPL11, OSBPL1A, OSBPL3, OSGIN2, OSTC, OSTM1, OTUB1, OTULINL, P2RX4, P2RX7, P4HA1, P4HB, PACRGL, PACSIN2, PAFAH1B1, PAG1, PALLD, PALM2AKAP2, PANK1, PAPOLA, PAQR3, PARP12, PARP8, PARPBP, PBDC1, PBRM1, PCBD2, PCCA, PCGF3, PCGF5, PCIF1, PCLAF, PCM1, PCMTD1, PCNP, PCOLCE2, PDCD2, PDCD4, PDE4B, PDIA3, PDIA4, PDIA6, PDLIM5, PDS5A, PDS5B, PECAM1, PECR, PEX2, PEX3, PFKFB3, PGBD2, PHACTR2, PHB1, PHF12, PHF19, PHF20L1, PHF23, PHKB, PHLDA1, PHLDA2, PHOSPHO2, PHTF2, PI4KB, PICALM, PIGF, PIGH, PIGK, PIGM, PIGW, PIGX, PIGY, PIGZ, PIK3AP1, PIK3CB, PIP4K2A, PIP4P2, PITPNA, PITPNC1, PLA2G12A, PLAA, PLAGL1, PLCL2, PLD1, PLEKHA1, PLEKHF2, PLK4, PLP2, PLPP5, PLRG1, PLS1, PLSCR1, PLXNC1, PMAIP1, PMS1, PNO1, PNPO, POGK, POLDIP3, POLE4, POLH, POLR1D, POLR1F, POLR2L, POLR3B, POLR3C, POLR3E, POLR3G, POLRMT, POMGNT1, POP1, POT1, POU6F1, PPARG, PPIB, PPID, PPIF, PPIL1, PPIL6, PPP1CB, PPP1R11, PPP1R15A, PPP1R16B, PPP1R3E, PPP2R3C, PPP2R5E, PPP3CA, PPP4R2, PPP4R3B, PPP6C, PQBP1, PRAM1, PRELID3B, PREPL, PRICKLE1, PRIM1, PRKAB1, PRKAR1A, PRKRA, PRMT2IP, PRMT5, PRMT6, PRNP, PRSS12, PRUNE1, PSAP, PSAT1, PSEN1, PSMA5, PSMB2, PSMC2, PSMC3, PSMD10, PSMD9, PSME3, PSMF1, PSPC1, PTER, PTGER2, PTGER4, PTGR3, PTGS1, PTGS2, PTPN11, PTPN12, PTPN2, PTPRG, PTX3, PUDP, PUM3, PWP1, PXMP2, PXN, QRSL1, QTRT1, RAB18, RAB1A, RAB22A, RAB23, RAB28, RAB2A, RAB3C, RAB3IP, RAB4A, RAB5A, RAB6A, RAB8B, RABEP1, RAC1, RAC2, RAD21, RAF1, RAN, RANBP9, RAPGEF1, RASA3, RASSF5, RBBP4, RBBP6, RBBP8, RBL1, RBM14, RBM15B, RBM18, RBM19, RBM3, RBM47, RBM48, RBM8A, RBMS1, RCC1, RCHY1, RCN1, RELA, REPIN1, REPS2, RER1, RESF1, RETN, RETREG2, RFC3, RFESD, RFT1, RGCC, RGS12, RGS2, RGS5, RHBDD2, RHOA, RHOQ, RHOT1, RHOU, RIMKLB, RIOK2, RIOK3, RLIG1, RMND1, RMP64, RNASEH1, RNF130, RNF14, RNF141, RNF213, RNF41, RNF6, RNFT1, RNPC3, RO60, RPA1, RPA4, RPH3AL, RPL22, RPL22L1, RPL31, RPL35A, RPL36, RPN1, RPP30, RPP40, RPRD1A, RPS15A, RPS23, RPS24, RRP12, RRP15, RSL1D1, RTCA, RTN4, RWDD1, RXYLT1, S100A10, SAFB, SAMHD1, SAMSN1, SAP18, SAXO6, SCAF11, SCAMP1, SCAMP4, SCCPDH, SCD, SCFD1, SCOC, SCRN3, SDAD1, SDCBP, SDF2L1, SDHC, SEC11C, SEC23IP, SEC24D, SEC61A1, SEC61B, SEC62, SEC63, SEH1L, SEL1L, SELENOK, SELENOS, SENP1, SENP6, SERAC1, SERINC1, SERINC3, SERP1, SERPINA1, SERPINB10, SERPINE1, SERPINE2, SERPINI1, SESTD1, SET, SETX, SF3A1, SFR1, SFXN2, SFXN3, SGK1, SGMS2, SGO1, SH3BGRL, SH3RF1, SH3RF3, SHB, SHLD1, SHMT2, SIAE, SIGLEC10, SIGLEC5, SIGLEC6, SIGMAR1, SIPA1L2, SIRPB1, SKIC3, SKIL, SKP1, SLC10A7, SLC12A7, SLC14A1, SLC16A1, SLC16A6, SLC19A1, SLC1A3, SLC1A4, SLC20A1, SLC22A16, SLC25A12, SLC25A13, SLC25A32, SLC25A33, SLC25A40, SLC25A46, SLC26A4, SLC26A7, SLC27A2, SLC29A1, SLC2A11, SLC2A13, SLC2A6, SLC30A1, SLC30A5, SLC33A1, SLC35A5, SLC35B1, SLC35E2B, SLC38A1, SLC38A10, SLC38A9, SLC39A14, SLC39A6, SLC39A8, SLC43A3, SLC45A4, SLC52A2, SLC60A2, SLC7A1, SLC7A6, SLC8B1, SLC9B2, SLFN11, SLFNL1, SLTM, SMAD7, SMAGP, SMARCD3, SMARCE1, SMC3, SMCHD1, SMDT1, SMIM15, SMOX, SMU1, SMUG1, SMURF2, SMYD2, SNAP23, SNAP29, SNRK, SNTB1, SNX20, SNX29, SNX3, SOCS2, SOCS3, SOCS5, SORBS3, SORCS2, SP1, SP100, SP3, SPAST, SPCS2, SPCS3, SPMIP4, SPN, SPNS3, SPOCK1, SPOUT1, SPPL2A, SPRY1, SPRY2, SPTLC1, SPTLC2, SQLE, SRD5A3, SREK1IP1, SRGAP2B, SRGN, SRP72, SRPK1, SRPRB, SRSF1, SRSF3, SRSF8, SSR1, SSR3, SSX2IP, ST13, ST3GAL6, ST6GALNAC3, ST6GALNAC4, ST8SIA1, STAMBPL1, STEAP1, STEAP3, STIP1, STK10, STK17B, STK24, STK26, STS, STT3A, STX11, STX16, STX3, STXBP1, STXBP2, STXBP3, SUB1, SUCNR1, SUMF1, SUPT6H, SUPT7L, SWAP70, SYK, SYNC, SYNE3, SYPL1, SYS1, SYVN1, TADA1, TAF12, TAF15, TAF1A, TAF1D, TAF9B, TAGAP, TAOK1, TAPBPL, TARS1, TARS3, TAS2R14, TASP1, TATDN1, TBC1D30, TBC1D5, TBL1XR1, TBPL1, TBXA2R, TCAIM, TCEA1, TCEA3, TCF7L2, TCTA, TECPR2, TECR, TERF1, TES, TEX19, TFAM, TFB2M, TFRC, TGFA, TGFBR1, TGIF1, THADA, THAP1, THEM4, TIGAR, TIMM10B, TIMM44, TIPARP, TJP2, TLE2, TLE4, TLR4, TM2D1, TM2D3, TM9SF1, TM9SF3, TMCO4, TMED10, TMED2, TMED5, TMEM117, TMEM127, TMEM131, TMEM132B, TMEM14B, TMEM154, TMEM163, TMEM168, TMEM170A, TMEM182, TMEM185B, TMEM208, TMEM222, TMEM230, TMEM237, TMEM248, TMEM250, TMEM260, TMEM268, TMEM273, TMEM39A, TMEM50B, TMEM52B, TMEM64, TMEM67, TMEM68, TMEM9B, TMPO, TMX1, TMX4, TNF, TNFAIP3, TNFAIP6, TNFRSF10B, TNFRSF10D, TNFRSF21, TNRC6C, TOR1AIP1, TOR1AIP2, TPCN1, TPM1, TPP1, TPP2, TPR, TPSAB1, TPSB2, TRAF3, TRAF4, TRAK1, TRAK2, TRAM1, TRAPPC13, TRERF1, TRHDE, TRIB1, TRIB2, TRIB3, TRIM13, TRIM23, TRIM44, TRIM8, TRIP11, TRMT1, TRMT13, TRNAU1AP, TRNT1, TRPM4, TRPM7, TSC22D2, TSC22D3, TSEN15, TSGA10, TSPAN3, TTC14, TTC17, TTC27, TTLL7, TTN, TTPAL, TUBE1, TWSG1, TXLNA, TXNDC15, TXNDC9, TXNL1, TYMS, TYROBP, U2SURP, UBASH3B, UBE2D1, UBE2D2, UBE2D4, UBE2E3, UBE2K, UBE3B, UBL7, UBTF, UBXN2B, UBXN8, UCKL1, UFC1, UFM1, UGDH, UGGT1, UGP2, UNC93B1, UNK, UPB1, UQCC2, UROS, USO1, USP14, USP15, USP16, USP31, USP34, USPL1, UTP14A, UTP15, UTP23, UTP25, VAMP3, VAMP4, VAPA, VAPB, VAV3, VEGFA, VENTX, VILL, VIRMA, VIT, VKORC1L1, VMP1, VOPP1, VPS13D, VPS36, VPS37A, VPS41, VRK2, VSIG10, VSIR, VTI1B, VWA5A, WARS1, WASHC4, WDFY2, WDR1, WDR4, WDR45, WDR48, WDR49, WDR6, WIPF1, WTAP, WWP2, XPNPEP3, XPO5, XPOT, XRCC5, XRN2, YAF2, YES1, YIPF4, YIPF5, YIPF6, YKT6, YTHDF3, YWHAE, YWHAZ, YY1, ZBED11, ZBED8, ZBTB24, ZBTB45, ZBTB8A, ZC3H11A, ZC3H12C, ZC3H14, ZC3H7A, ZCCHC10, ZCCHC7, ZDHHC14, ZDHHC2, ZDHHC4, ZEB1, ZFAND1, ZFAND2A, ZFAND3, ZFHX3, ZFP41, ZFYVE16, ZHX1, ZMPSTE24, ZMYM6, ZMYND11, ZNF117, ZNF124, ZNF148, ZNF24, ZNF268, ZNF277, ZNF333, ZNF33B, ZNF397, ZNF451, ZNF512, ZNF614, ZNF627, ZNF655, ZNF664, ZNF670, ZNF672, ZNF70, ZNF75D, ZNF780B, ZNF786, ZNF804A, ZNHIT6, ZNRF1, ZPR1, ZXDC
Column: mmc2.xlsx-Dataset_2-Unnamed_0
Caption: in either R882C- or R882H-expressing U937 cells compared to EV- and DNMT3A-WT–expressing cells, respectively (**Dataset S2**)  Dataset S2List of downregulated genes (<0.6-fold) in either R882C or R882H compared to EV and DNMT3A-WT, respectively

Genes (1977): AAMDC, ABAT, ABCA1, ABHD11, ABHD12, ABHD2, ABHD3, ABHD6, ABHD8, ABTB1, ACAA2, ACAD10, ACBD3, ACER3, ACOT13, ACTA2, ACTR5, ACVR1C, ADA, ADA2, ADAM10, ADAM15, ADAM22, ADAM28, ADAM9, ADAMDEC1, ADAP2, ADCY7, ADGRE1, ADH5, ADM, ADRB1, ADTRP, AGA, AGAP3, AGFG1, AGGF1, AGPAT1, AGPS, AGT, AGTRAP, AHCYL1, AHCYL2, AIDA, AIP, AKIRIN2, AKR7A2, AKT3, ALAS1, ALCAM, ALDOA, ALKBH1, ALKBH7, ALOX5AP, AMDHD1, AMIGO2, AMN1, AMPD3, ANAPC11, ANG, ANKDD1A, ANKH, ANKLE2, ANKRD12, ANKRD13A, ANKRD6, ANLN, ANTXR2, ANXA1, ANXA2, ANXA2R, ANXA4, ANXA5, ANXA6, ANXA7, AP1S1, AP1S3, AP2A1, AP2B1, AP2M1, AP3B2, AP3M1, AP4M1, APH1A, APH1B, APOLD1, ARAP2, ARF3, ARF4, ARFGEF3, ARFIP1, ARG2, ARHGAP19, ARHGAP21, ARHGAP24, ARHGAP26, ARHGAP28, ARHGAP31, ARHGAP35, ARHGDIB, ARHGEF12, ARHGEF2, ARHGEF3, ARHGEF39, ARHGEF7, ARID5B, ARIH2, ARL3, ARL6IP5, ARL8B, ARLN, ARMC9, ARNT, ARPC5, ARPP19, ARRB1, ARSA, ARSB, ASAH1, ASF1B, ASPH, ASRGL1, ASXL1, ASXL2, ATF1, ATF2, ATG5, ATOSB, ATOX1, ATP10D, ATP13A3, ATP1B1, ATP2B1, ATP5F1C, ATP5MC3, ATP5MG, ATP6AP2, ATP6V0D1, ATP6V0E1, ATP6V1A, ATP6V1B2, ATP6V1C1, ATP6V1D, ATP6V1H, ATRN, AUH, AZI2, AZIN1, B2M, B3GNT5, BACH1, BAG2, BAIAP2L1, BAZ2B, BBLN, BBS10, BBS4, BBS7, BBS9, BCL2A1, BCL2L1, BCL2L11, BCL2L13, BCL3, BCL6, BEND6, BEX1, BHLHE41, BICD1, BIN2, BIRC3, BKGD, BLOC1S1, BLTP3B, BLVRA, BLVRB, BMAL1, BMAL2, BMF, BMPR2, BNC2, BNIP2, BNIP3, BOLA1, BRD3OS, BRF2, BRI3, BRPF3, BSG, BST1, BTG2, BTN3A3, BUB1, BZW1, C12orf76, C14orf119, C18orf54, C1GALT1C1, C1orf122, C1orf174, C1orf21, C2orf68, C3, C3AR1, C5AR1, C5orf22, C8orf33, C9orf72, CA11, CAB39, CAB39L, CACNB4, CALHM2, CALN1, CALR, CALU, CAMSAP2, CANX, CAP1, CAPG, CAPN2, CAPN7, CAPRIN1, CAPS2, CAPZA2, CARD16, CARD6, CARMIL1, CASP1, CASP4, CASP8, CATSPER1, CBFA2T2, CBFB, CCDC117, CCDC126, CCDC186, CCDC69, CCDC77, CCDC82, CCDC88C, CCDC91, CCL23, CCM2L, CCNA1, CCNC, CCNE2, CCNG2, CCNI, CCNYL1, CCR1, CCR10, CD101, CD14, CD164, CD244, CD247, CD276, CD300A, CD36, CD38, CD44, CD47, CD52, CD53, CD63, CD69, CD86, CD93, CDA, CDC25C, CDC26, CDC37L1, CDC40, CDC42EP3, CDC42EP4, CDC42SE2, CDC50A, CDC73, CDCA7, CDK1, CDK2, CDK2AP1, CDK2AP2, CDK5, CDK8, CDKN1A, CDKN1B, CDKN1C, CDKN2B, CDKN2C, CDKN2D, CDR2, CDYL, CEACAM21, CENPI, CENPL, CEP152, CEP19, CEP68, CEP70, CEP76, CERS6, CFAP58, CFAP70, CFLAR, CFP, CGRRF1, CHD2, CHI3L1, CHMP1B, CHMP2B, CHMP4B, CHMP5, CHORDC1, CHRNB1, CHST13, CHST2, CITED2, CKAP2L, CKAP5, CLCC1, CLDND1, CLEC7A, CLIC2, CLIC4, CLIP1, CLIP2, CLK1, CLK3, CLK4, CLN3, CLN5, CLN8, CLU, CMAS, CMPK1, CMTM4, CMTM6, CMTM8, CNIH1, CNNM2, CNOT4, CNPY3, CNST, CNTNAP4, COCH, COL1A1, COL23A1, COL4A1, COL4A2, COL9A2, COMMD5, COPA, COPS8, COPZ1, COQ8A, CORO1B, CORO1C, COX8C, COXFA4, CPD, CPEB2, CPQ, CPS1, CPVL, CR1, CRADD, CREB1, CREBL2, CREBRF, CREBZF, CREG1, CREM, CRIP1, CRIPT, CRK, CRTAM, CRTAP, CRY2, CRYL1, CRYZ, CSF1R, CSF2RA, CSGALNACT2, CSNK1A1, CSRNP2, CST3, CSTA, CSTB, CSTF2T, CSTF3, CTDSP2, CTDSPL2, CTNNA1, CTSA, CTSB, CTSD, CTSH, CTSO, CTSS, CTSZ, CTTN, CTTNBP2NL, CXCL2, CXCL5, CXCL6, CXCL8, CXCR4, CXXC5, CYB5R3, CYB5R4, CYBA, CYBRD1, CYC1, CYLD, CYP1A1, CYRIA, CYSTM1, CYTH4, CYTIP, DAAM1, DAP, DAPK1, DAPP1, DARS2, DAZAP2, DBF4B, DBT, DCLRE1A, DCLRE1B, DCTN4, DCTN5, DCUN1D1, DDX17, DDX46, DDX60, DECR1, DEF8, DEGS1, DENND1A, DENND2D, DENND4C, DENR, DEPDC1, DGAT1, DGAT2, DGKA, DGKZ, DHFR, DHRS3, DHRS7, DHX35, DHX9, DIAPH2, DIDO1, DIP2A, DIPK1A, DLGAP5, DLL1, DLX2, DMAC1, DMXL2, DNAJA1, DNAJB1, DNAJB5, DNAJB9, DNAJC1, DNAJC10, DNAJC14, DNAJC4, DNAJC5B, DNAJC8, DNASE1L1, DNASE2, DNMT3A, DNTTIP1, DOCK4, DOCK8, DONSON, DORIP1, DPH3, DPP9, DPY19L1, DPYD, DR1, DRAM1, DRAM2, DRC8, DSTN, DUSP10, DUSP16, DUSP3, DYNC1I2, DYNLT1, DYNLT2, E2F2, EBF1, EBF3, EBI3, ECM1, EDEM2, EDRF1, EEF1AKMT3, EEPD1, EFCAB12, EFCAB14, EFNA5, EFNB2, EGLN1, EHD2, EIF4E3, EIF4EBP2, EIF5, ELF1, ELFN1, ELK3, ELL2, ELOVL3, ELOVL7, EMC2, EMC4, EMILIN2, EML4, EMP1, EMP2, ENG, ENO1, ENSA, ENTPD1, ENTREP3, EPB41, EPB41L3, EPDR1, EPG5, EPHX1, EPM2AIP1, EPS8, ERAP1, ERBIN, ERCC8, ERFE, ERG28, ERGIC3, ERMP1, ERP44, ETFDH, ETHE1, ETNK1, ETS1, EVI2A, EXOC5, EXOSC1, EZH2, EZR, F11R, FADS3, FAF1, FAM111A, FAM114A1, FAM117A, FAM20C, FAM219A, FAM220A, FAM8A1, FANCM, FAS, FBXL14, FBXO22, FBXO28, FBXO3, FBXO32, FBXO7, FBXO8, FCAR, FCER1G, FCER2, FCF1, FCGRT, FES, FGD6, FGF13, FGGY, FGR, FH, FHL1, FILIP1L, FKBP15, FKBP5, FLI1, FLII, FLOT1, FLOT2, FLT1, FLYWCH1, FMNL3, FNBP1L, FNDC3B, FOS, FOSL2, FOXO1, FPR2, FRY, FTH1, FUCA1, FXYD6, FYB1, FYTTD1, FZD5, G6PD, GAB1, GAB2, GABARAPL1, GABARAPL2, GABPA, GAD1, GADD45B, GALE, GALM, GALNT10, GALNT3, GART, GAS2L1, GAS7, GBP1, GBP2, GBP3, GCH1, GCLC, GCLM, GCNT1, GCNT2, GDA, GDE1, GDPD1, GEMIN2, GET3, GFM2, GFPT1, GHITM, GHRL, GIMAP2, GIMAP8, GINS4, GIPC1, GJB2, GKAP1, GKN2, GLB1, GLMP, GLRX, GLS, GLTP, GLUL, GM2A, GMPR, GNA13, GNAS, GNB1, GNB5, GNPDA1, GNPDA2, GNPTAB, GNS, GOLGA5, GOLT1B, GORASP1, GOT1L1, GPNMB, GPR108, GPR137B, GPR155, GPR160, GPR183, GPR35, GPR85, GPR87, GPSM2, GPX1, GRAMD1C, GRAPL, GREB1, GRINA, GRIP1, GRK3, GRN, GSG1, GSK3B, GSKIP, GSN, GSPT1, GSR, GSTO1, GTF2E2, GTF2I, GTF2IRD2, GTF3C2, GTPBP2, GUCY1A2, GYG1, H2AC6, H2BC21, HACD1, HACD3, HACD4, HADH, HADHA, HAPSTR1, HAT1, HBP1, HCFC1R1, HCFC2, HCK, HDAC4, HECA, HERC4, HES1, HES4, HEXB, HIBADH, HIKESHI, HINT1, HINT3, HIP1, HIPK1, HIPK3, HIVEP2, HK3, HLA-B, HLA-C, HLA-E, HLA-F, HLX, HMGCL, HMGCR, HMGN5, HMOX1, HNMT, HNRNPA3, HNRNPC, HNRNPLL, HNRNPU, HOMER3, HOOK3, HOXA1, HOXA7, HPCAL1, HPD, HPS1, HPS3, HPSE, HS3ST2, HSD17B14, HSD17B4, HSD17B6, HSDL2, HSF1, HSF2, HSP90AB1, HSPA13, HSPA1A, HSPA2, HSPA4, HSPA5, HSPB1, HTATIP2, HTR2B, HUS1, ICAM1, ICAM4, ID2, IDE, IDS, IER3, IER5, IFI27, IFI30, IFI6, IFIH1, IFNAR1, IFNGR1, IFNGR2, IFRD1, IFT27, IFT80, IGF1R, IKZF1, IL10RA, IL10RB, IL13RA1, IL15RA, IL18, IL27RA, IL32, IL4R, IL6ST, ILK, ILRUN, IMPA2, INF2, ING4, INPP4B, INPP5A, INVS, IPO8, IQGAP1, IQGAP2, IRAK1, IRAK2, IRAK3, IRF1, IRF2, IRF2BP2, IRF2BPL, IRF7, IRF9, ISCA2, ITFG1, ITGA6, ITGA7, ITGAE, ITGAL, ITGAM, ITGAV, ITGAX, ITGB1, ITGB2, ITM2B, ITPR2, ITPRID2, ITPRIPL2, ITSN1, ITSN2, JADE2, JAK1, JAM2, JAZF1, JKAMP, JMJD1C, JMJD6, JRK, JUN, KATNAL1, KATNBL1, KBTBD3, KBTBD4, KBTBD6, KCNAB2, KCNE3, KCNE5, KCNQ1, KCTD20, KCTD5, KCTD7, KDELR2, KHDC1, KHDRBS1, KIF22, KIF26B, KIF2C, KIFBP, KIN, KIR2DL2, KIR2DL3, KIR2DL4, KIR2DS5, KIR3DL1, KIR3DL2, KIR3DL3, KITLG, KIZ, KLF13, KLF3, KLF6, KLHL12, KLHL24, KLHL27, KLHL28, KLHL6, KLHL7, KMT5B, KPNA1, KRABD5, KREMEN1, KYNU, LACC1, LACTB, LAMP1, LAMP2, LAMTOR1, LAMTOR3, LAPTM5, LARP4B, LDLRAD4, LEPR, LEPROTL1, LETM2, LGALS1, LGALS2, LGALS3, LGALS8, LHFPL3, LHX2, LILRA2, LILRB4, LIMK2, LINS1, LITAF, LMAN1, LMBRD1, LMNA, LMO7, LNPK, LNX2, LPCAT4, LPIN1, LPP, LPXN, LRP10, LRRC28, LRRC42, LSM4, LSP1, LTAP1, LTB4R, LUC7L, LVRN, LY86, LY96, LYPLA1, LYSET, LYSMD3, LYZ, M6PR, MACROH2A1, MAD2L1, MAFB, MAGT1, MALT1, MAML2, MAMLD1, MAN2A1, MAN2B2, MAP1LC3B, MAP2K1, MAP2K2, MAP3K20, MAP3K7, MAP3K8, MAP4K4, MAP7, MAP7D1, MAPK1, MAPK14, MAPK9, MAPKAP1, MAPKAPK2, MAPRE1, MAPRE2, MAPRE3, MAPT, MARCHF2, MARCHF5, MARF1, MAU2, MBD1, MBD2, MBD5, MBOAT1, MBP, MCEMP1, MCFD2, MCM3AP, MCM4, MCUB, MDFIC, MED20, MED21, MED31, MEGF9, MELK, MELTF, MERTK, METRNL, METTL23, METTL4, METTL9, MEX3B, MEX3D, MFAP1, MFN1, MFN2, MFSD6, MGAT4A, MGAT4B, MGLL, MGST1, MGST3, MIA3, MIB2, MICA, MICAL2, MICU1, MIER2, MILR1, MIMS2, MITD1, MITF, MKLN1, MKRN2, MLF1, MLH3, MLLT10, MMD, MMP19, MMP25, MMP9, MMUT, MOB1A, MOB3B, MOSPD1, MPEG1, MPP1, MPP7, MPPE1, MPZ, MPZL1, MR1, MRPL39, MRPS11, MRPS6, MS4A14, MS4A7, MSH6, MSL1, MSMO1, MTFMT, MTFR1, MTFR1L, MTMR1, MTMR2, MTMR3, MTNAP1, MTO1, MTUS1, MVP, MXD1, MXRA7, MYBPC2, MYBPH, MYDGF, MYL12A, MYL6, MYL6B, MYNN, MYO10, MYO3B, MYO5C, MYOF, NAA50, NAAA, NAB1, NABP1, NADK, NAGK, NAMPT, NAPB, NAPEPLD, NAPG, NARF, NAV1, NAV3, NBR1, NCAPD2, NCEH1, NCF2, NCF4, NCKAP1L, NCOA2, NCOA4, NDC80, NDE1, NDFIP2, NDRG1, NDRG3, NDST1, NDUFAF3, NDUFB6, NDUFC1, NECAP2, NECTIN2, NEDD1, NEDD4L, NEGR1, NEIL3, NEK2, NEK6, NEK9, NEU1, NEURL1B, NFATC1, NFATC3, NFE2L2, NFIB, NFIL3, NFKB1, NFKB2, NFRKB, NFS1, NFX1, NFYB, NHSL3, NIBAN1, NINJ1, NIPSNAP3B, NKG7, NLK, NLRC4, NLRP3, NMB, NME7, NMRK1, NOAZFP, NOTCH2, NPC1, NPC2, NPL, NPTXR, NQO1, NQO2, NR1D2, NR4A2, NRAS, NRIP3, NRP1, NSMAF, NSMCE2, NT5DC2, NTAN1, NTPCR, NUCB1, NUCKS1, NUDT21, NUMA1, NUMB, NUP133, NUP43, NUP58, NUP98, NUS1, NUSAP1, NXN, NXPE3, NXT2, OAS1, OAS3, OAZ1, OAZ2, OCLN, OGDH, OIP5, OLFML2B, OLIG1, OPLAH, OPTN, ORMDL2, OSBPL11, OSGIN2, OSTF1, OSTM1, OXR1, P2RX4, P2RX7, P4HB, PABIR2, PACSIN2, PAFAH1B1, PAIP2, PAK1, PALLD, PALM, PALS1, PANK4, PANX1, PAPOLA, PAQR8, PARP14, PARP2, PARP9, PARPBP, PATL1, PCBP1, PCCA, PCED1A, PCGF3, PCGF5, PCIF1, PCMT1, PCNP, PCOLCE2, PCYOX1, PDCD10, PDE1A, PDE6D, PDE7A, PDGFC, PDIA3, PDIA4, PDIA6, PDLIM5, PDLIM7, PDS5B, PDSS2, PDZD2, PEA15, PECAM1, PECR, PEF1, PELO, PEPD, PEX13, PEX19, PEX2, PFDN5, PGAP6, PGBD5, PGD, PGM3, PHF12, PHF19, PHKB, PHLDA1, PHLDA2, PHTF1, PHTF2, PI4KB, PICALM, PIGF, PIGL, PIGX, PIGZ, PIK3AP1, PIK3CD, PIK3R3, PILRA, PIN4, PINK1, PIP4K2A, PIP4P2, PIP5K1A, PIR, PITPNA, PITPNC1, PJA2, PKIB, PKM, PLA2G12A, PLA2G15, PLA2G4A, PLAAT4, PLAC8, PLAU, PLAUR, PLBD2, PLCL2, PLD1, PLD3, PLEC, PLEKHA1, PLEKHA3, PLEKHF2, PLK4, PLP2, PLS1, PLSCR1, PLXNA3, PLXNC1, PNKD, PNPLA6, PNPLA8, PNRC2, POLA2, POLD4, POLDIP3, POLH, POLK, POLR2E, POLR2K, POMGNT1, POR, POT1, POU6F1, PPA2, PPARA, PPARG, PPBP, PPFIA1, PPID, PPIE, PPP1CB, PPP1R11, PPP1R12A, PPP1R14C, PPP1R16B, PPP1R2, PPP2CB, PPP2R3C, PPP2R5A, PPP2R5C, PPP2R5D, PPP3CA, PPP4R2, PPT1, PRADC1, PRDM1, PRDX1, PRDX5, PREPL, PREX1, PRKAA1, PRKAB1, PRKAR1A, PRKAR2B, PRKCB, PRMT2, PROS1, PRPF31, PRPSAP1, PRR16, PRUNE1, PSAP, PSEN1, PSMA1, PSMA3, PSMB2, PSMB6, PSMB9, PSMC3, PSMD10, PSPC1, PSPH, PTAFR, PTGER4, PTGR2, PTGR3, PTGS1, PTPN11, PTPN12, PTPRC, PTPRG, PUDP, PURA, PURG, PXMP2, PXN, PYCARD, QKI, QRSL1, QTMAN, RAB10, RAB11B, RAB14, RAB18, RAB1A, RAB23, RAB27B, RAB29, RAB2A, RAB31, RAB37, RAB3C, RAB5A, RAB5B, RAB5C, RAB6A, RAB8B, RABEP1, RAC1, RAC2, RAD21, RALBP1, RALGAPA2, RANBP9, RAP1GDS1, RAP2B, RAPGEF1, RASA3, RASEF, RASSF4, RASSF5, RBBP4, RBBP9, RBM14, RBM19, RBM22, RBM23, RBM3, RBM33, RBM47, RBM7, RBMS1, RCBTB2, RDM1, RDX, RECQL, REEP5, RELA, RELL1, REPIN1, RERE, RETN, RFC5, RGL1, RGS10, RGS2, RGS5, RHBDD2, RHCE, RHD, RHEB, RHOA, RHOC, RHOQ, RHOU, RIC1, RIN2, RIN3, RIOK3, RMP64, RNASEH2C, RNF11, RNF114, RNF130, RNF135, RNF14, RNF141, RNF168, RNF175, RNF19A, RNF213, RNF216, RNF6, RNFT1, RNPC3, RPAP3, RPRD1A, RPS6, RPUSD3, RRAGA, RRAGD, RRAS, RRM1, RRM2, RRM2B, RSRC2, RSRP1, RTN2, RTN4IP1, RTN4RL2, RUFY1, RWDD2A, RXRA, S100A10, S100A4, S100A6, S100A8, S100A9, S100B, SAE1, SAMHD1, SAMSN1, SAMTOR, SAP30, SAP30L, SAR1B, SARAF, SART3, SASH1, SASH3, SAT1, SAV1, SCAMP1, SCAMP4, SCAMP5, SCARB2, SCCPDH, SCD, SCD5, SCLT1, SCML1, SCOC, SCP2, SCPEP1, SCRN3, SDC4, SDF2L1, SDHC, SDS, SDSL, SEC11A, SEC14L1, SEC23A, SEC23B, SEC24A, SEC61A1, SELENOK, SELENOT, SEMA6B, SENP1, SEPSECS, SERINC1, SERINC2, SERINC3, SERPINA1, SERPINB2, SERPINB8, SERPINC1, SERPINI1, SESN1, SESN3, SESTD1, SETD5, SF3A1, SFT2D1, SGK1, SGMS2, SGPL1, SGTB, SH3BGR, SH3BGRL, SH3BGRL3, SH3BP2, SH3GL3, SH3GLB1, SH3PXD2A, SHLD1, SHMT1, SIAE, SIGLEC5, SIGLEC6, SIPA1L2, SIRT4, SKP1, SLA, SLAIN2, SLC12A6, SLC12A8, SLC15A2, SLC15A3, SLC16A3, SLC17A5, SLC1A3, SLC1A4, SLC25A12, SLC25A20, SLC25A37, SLC25A40, SLC25A51, SLC26A11, SLC26A7, SLC2A11, SLC2A13, SLC2A6, SLC30A5, SLC31A2, SLC33A1, SLC35B1, SLC37A4, SLC39A14, SLC39A6, SLC39A8, SLC41A2, SLC44A1, SLC44A2, SLC45A4, SLC48A1, SLC66A3, SLC6A12, SLC6A6, SLC6A8, SLC71A1, SLC8B1, SLC9D1, SLCO2B1, SLCO3A1, SLCO4C1, SLFN5, SMAD4, SMAD6, SMAD7, SMAGP, SMARCC2, SMC2, SMC4, SMCHD1, SMCO4, SMDT1, SMIM14, SMOX, SMPD1, SMPDL3A, SMUG1, SMYD3, SNAI3, SNAP23, SNAP29, SNAPC3, SNN, SNRNP27, SNTB1, SNTB2, SNX13, SNX16, SNX18, SNX2, SNX20, SNX3, SNX31, SOCS2, SOCS5, SORBS3, SP1, SP100, SP3, SPAG9, SPAST, SPATA2, SPATS2L, SPG21, SPOCK1, SPP1, SPPL2A, SPSB1, SPTAN1, SPTLC1, SPTLC2, SPTSSA, SQLE, SQOR, SQSTM1, SRC, SRD5A1, SRGN, SRPK1, SRPK2, SRSF1, SSBP2, SSBP3, SSX2IP, ST3GAL3, ST3GAL5, ST6GALNAC4, ST8SIA1, ST8SIA4, STARD10, STARD4, STAT1, STAT5B, STAU2, STIP1, STK17B, STK24, STK26, STS, STX11, STX3, STX4, STX5, STX6, STXBP1, STXBP2, STYXL1, SUCLA2, SUCNR1, SUPT6H, SWAP70, SYCE2, SYCP2L, SYNDIG1L, SYPL1, TAB2, TAF12, TAF1A, TAF9B, TAFA2, TAGAP, TAGLN2, TAPBP, TAPBPL, TAS2R39, TBC1D1, TBC1D2, TBC1D4, TBC1D5, TBC1D7, TBK1, TBL1XR1, TBX19, TBXAS1, TCAIM, TCF7L2, TDO2, TDP2, TDRD3, TECR, TES, TESK2, TESMIN, TEX19, TFE3, TFEC, TFRC, TGIF1, THBD, THEMIS2, THUMPD3, TIA1, TICAM1, TICAM2, TIFA, TIGAR, TIMP1, TIMP2, TIMP4, TINCR, TIPARP, TIPE1, TJP2, TLE2, TLE3, TLK1, TLR4, TLR8, TM2D1, TM9SF1, TMBIM6, TMCC1, TMCO4, TMED10, TMED2, TMED5, TMEFF2, TMEM106C, TMEM117, TMEM132B, TMEM14A, TMEM14B, TMEM14C, TMEM178A, TMEM205, TMEM230, TMEM237, TMEM38A, TMEM38B, TMEM50A, TMEM50B, TMEM59, TMEM60, TMEM70, TMEM71, TMEM9B, TMF1, TMOD1, TMOD2, TMOD3, TMT1A, TMT1B, TMX1, TNFAIP3, TNFAIP6, TNFRSF10B, TNFRSF11A, TNFRSF21, TNFRSF9, TNFSF10, TNFSF15, TNRC6C, TOP2A, TOP3B, TOP6BL, TOX4, TP53INP1, TPCN1, TPCN2, TPK1, TPM4, TPP1, TPSAB1, TPSB2, TPST1, TPST2, TRAF3IP2, TRAF4, TRAM1, TRAPPC1, TRAPPC11, TRAPPC13, TRERF1, TREX1, TRHDE, TRIB2, TRIM23, TRIM27, TRIM38, TRIM56, TRIM73, TRIM9, TRMT1L, TROAP, TRPM4, TRPS1, TRPV2, TSC22D3, TSC22D4, TSGA10, TSPAN13, TSPAN3, TSPAN31, TSPAN7, TTC14, TTC33, TTC39C, TTC7A, TTC9C, TTLL7, TTN, TUBB2A, TUBD1, TWF1, TWSG1, TXLNA, TXNDC16, TXNIP, TXNRD1, TYMS, TYRO3, TYROBP, UACA, UBALD2, UBASH3B, UBE2A, UBE2B, UBE2D1, UBE2D3, UBE2E3, UBE2F, UBE2G1, UBE2H, UBE2J1, UBE2R2, UBE3B, UBL7, UBQLN2, UBR5, UBTD1, UBXN2B, UCK1, UEVLD, UFD1, UGP2, ULBP2, UNC13B, UNC5A, UNKL, UPP1, UQCC5, UQCRC2, USO1, USP15, USP22, USP25, USP33, USP35, USP4, USPL1, UST, UTP23, VAMP3, VAMP4, VANGL1, VAV3, VCP, VDAC3, VILL, VIM, VIPAS39, VMP1, VOPP1, VPS25, VPS26A, VPS26C, VPS35, VPS50, VSIG10, VSIG4, VTI1B, VWA5A, WAPL, WASL, WBP2, WDFY1, WDHD1, WDR1, WDR26, WDR48, WDR6, WDR91, WIPF1, WIPI1, WSB2, WWP2, XCL1, XRCC5, XRN2, XTBD1, YES1, YIPF5, YKT6, YPEL5, YTHDF3, YWHAE, YWHAZ, ZBED11, ZBED8, ZBTB18, ZBTB26, ZBTB43, ZBTB6, ZC3H12C, ZCCHC10, ZCCHC2, ZDHHC2, ZDHHC4, ZEB1, ZER1, ZFAND3, ZFAND6, ZFHX3, ZFP36L1, ZFP36L2, ZFP37, ZFTRAF1, ZFYVE1, ZFYVE16, ZFYVE21, ZFYVE26, ZKSCAN4, ZMAT3, ZMAT5, ZMYM6, ZMYND11, ZMYND12, ZNF117, ZNF143, ZNF148, ZNF200, ZNF207, ZNF226, ZNF267, ZNF277, ZNF317, ZNF318, ZNF341, ZNF397, ZNF519, ZNF555, ZNF589, ZNF664, ZNF670, ZNF672, ZNF684, ZNF775, ZNF786, ZNF836, ZNF93, ZSWIM7, ZYX
Column: mmc2.xlsx-Dataset_2-Unnamed_4

Paper: PMC6153424 (part 1 of 2)
